Paper: PMC12396377 (part 3 of 4)
Source: Rummagene, which extracts columns of genes from supplementary tables. Genes are given as human symbols even where the study used another organism, and not in the table's order.

Column: jcb_202307079_tables1.xlsx-Fig_1C_i_-_iii_right-x_TFEB_KOcon_VS_WTcon_UP
Genes (573): AACS ACAT1 ACAT2 ACP6 ACTL8 ADGRL3 ADGRL4 AGA AGR2 AIG1 AIP AK6 AKT3 ALDH1L2 ALG12 ALKAL2 ANAPC11 ANK2 ANK3 ANKRD26 APLP2 APMAP APOE APP AQP3 ARFGEF3 ARHGAP19 ARRDC4 ASAH1 ASB9 ATF3 ATP5F1C ATP5ME ATP5MF ATP5MJ ATP5MK ATP5PB ATP5PO ATP6AP1 ATP6AP2 ATP6V1F ATXN7L2 B3GNT3 BCHE BEST1 BLVRB BMF BOD1 BPNT1 BRK1 BRSK2 BTBD9 BTG2 BZW2 C12orf57 C15orf40 C17orf75 C1QTNF8 C1R C1S C3 C4A C4B C5AR1 CALR CAND2 CASP9 CCDC125 CCDC59 CCDC71 CCDC77 CCNA1 CCNB1IP1 CCNP CD109 CD320 CD83 CD99 CDH10 CDH12 CDH5 CDHR3 CDKN1B CELSR3 CENPE CEP162 CEP290 CEP295 CEP350 CERCAM CFAP69 CFB CFI CGA CHRD CHRNA9 CHRND CHST4 CIMAP2 CLCA2 CLU CNTN1 COA4 COL3A1 COMMD6 COPS9 CORO2A COX14 COX6C COX7A2 COX7B COX7C COX8A COXFA4 CPT1A CPZ CRABP2 CTNNB1 CTSC CTSF CWF19L1 CXCL16 CYP39A1 DBI DBT DDIT4 DDO DDOST DGKA DLG2 DMAC1 DNAAF9 DNAJC10 DNAJC22 DPM1 DPM3 DPPA2 DTNA ECI2 EDN2 EDNRB EFNA1 EGLN3 EHHADH EIF3H ELAPOR1 ELP2 EMC3 ENPEP ENSA EPHA3 ERGIC3 ERH ERP29 ESCO1 ESPNL EXT2 FAAH2 FAM133A FAM13A FAM216A FAM43A FBLN2 FBXO16 FBXW10B FGD3 FGF7 FGFR2 FGG FIBCD1 FIS1 FUNDC2 GAA GAGE12J GAGE2A GATA5 GBP1 GCHFR GGH GGT1 GKN1 GLB1 GNL3 GNS GOLGA4 GON7 GPR87 GSTT2B GUSB H1-5 H2AC12 H2AC13 H2AC16 H2AC19 H2AC20 H2AC4 H2BC11 H2BC17 H2BC18 H2BC21 H2BC9 H3C10 H4C1 H4C11 H4C14 H4C5 H4C8 HADH HDAC1 HEXA HEXB HFE HHIPL2 HIF3A HINT1 HK1 HKDC1 HLA-B HLA-C HMGN3 HMGN5 HPD HSBP1 HSD17B13 HSP90B1 HSPB3 HSPE1 ICA1L ID2 IDH1 IFI30 IFI6 IFITM3 IFT25 IFT52 IFTAP INHBE INSIG1 INSYN1 ITGB1 ITGB3BP ITIH4 ITPKA JAKMIP3 JMJD1C KCNMB4 KIF15 KIF20B KIN KLHDC7B KRT13 KTN1 LAMA1 LAMA3 LAMB2 LAMP2 LAMTOR4 LARP7 LCN15 LGMN LIMK2 LIN28B LIPA LMO1 LRG1 LRP3 LRP4 LRPAP1 LRPPRC LRRC34 LSM7 LTBP1 LXN LY6D LYRM2 LYRM7 MACROD2 MAFA MAGEA11 MAGT1 MANBA MAP3K8 MAPK4 MAPK8IP1 MAPT MARCKSL1 MATN2 MCAM MCC MCCC1 MCF2 MCF2L MDH1 MDN1 MGST3 MICOS10 MKKS MLYCD MME MMP12 MMP17 MOB4 MOCOS MPP4 MPV17 MPZL2 MRPL11 MRPL16 MRPL30 MRPL58 MUC12 MUC16 MUC4 MUC5B MYH10 MYH8 MYLK3 MYOM1 N4BP2L2 NBPF19 NCCRP1 NCK2 NDUFA1 NDUFA2 NDUFA6 NDUFB2 NDUFB3 NDUFB6 NDUFS5 NEO1 NKAIN1 NME1 NOMO1 NOMO3 NOP56 NPC1L1 NPC2 NPFF NR4A2 NREP NRIP1 NTS NUCB1 NUDT2 NUTM2D OBSL1 OLFM1 OOEP OST4 P4HB P4HTM PABPC4L PAM PARP10 PCCB PCDH17 PCDHB13 PDE7A PDIA6 PEBP1 PEX11A PEX2 PFDN4 PFDN5 PFN4 PGBD5 PICK1 PLEKHG1 PLXNB1 POLD3 POLR2G POLR2K POU2AF2 POU5F1B PPA2 PPDPFL PPFIBP2 PPIC PPP1R27 PPT1 PRCP PRDX3 PRDX4 PRKCB PROCR PROM1 PROS1 PRSS8 PRXL2A PSAP PSMB3 PSME1 PSMG3 PTGS1 PTN PTPRR PYGL QPRT RAB11FIP1 RAB20 RALGAPA2 RASL10B RASSF9 RBX1 RCN2 REEP1 RESF1 RFTN2 RHOBTB1 RHOU RIMS4 RLF RLIG1 RNF150 RNF181 RNF182 RNF212 RNF7 ROMO1 RORC RPL26 RPL27 RPL27A RPL30 RPL34 RPL38 RPL41 RPL7L1 RPLP1 RPLP2 RPN2 RPS12 RPS14 RPS15A RPS18 RPS21 RPS24 RPS27A RPS29 RPS3A RPS6 RPS7 RPS8 RSPH9 RSPO3 RWDD1 RWDD3 S100A9 S100P SCAF4 SCARB2 SCPEP1 SCRN1 SDF2L1 SDHAF2 SEC61B SELENOK SELENOM SERPINB3 SERPINB4 SERPING1 SESN1 SESN3 SETMAR SETX SFTPC SFXN5 SGO2 SH2D2A SH3BGRL SH3TC1 SHFL SIAE SIMC1 SKIC3 SKIC8 SKP1 SLC12A5 SLC35A1 SLC39A6 SLPI SMOX SMPDL3B SNAP25 SNCG SNRPD2 SNX5 SOD1 SORBS2 SPA17 SPARC SPDYC SPINK4 SPINK6 SPTSSA SRP14 SRP19 SRPX2 SSR4 ST14 ST3GAL5 ST6GALNAC1 STEEP1 STXBP5 SUCLG1 SUMF1 SUMF2 SYTL4 TARP TBCA TCTN1 TDG THPO TIFA TKT TLR4 TM2D3 TMA7 TMEM187 TMEM239 TMEM59 TMEM9 TNC TNNT2 TOMM7 TOR3A TPD52L1 TRAPPC3L TRIAP1 TRMT10C TRNP1 TSC22D3 TSPAN8 TTC19 TTPA TULP1 TWF2 TXN TXNDC17 UNC13A UQCR10 UQCRB UQCRH UQCRHL UQCRQ USE1 USP53 VAT1L VEGFD VHL VIP VMA21 VTN WDR72 WFDC1 WIPF1 WNT6 YPEL2 ZBED8L ZBTB7C ZC3H8 ZMYM2 ZNF195 ZNF250 ZNF266 ZNF440 ZNF518A ZNF544 ZNF638 ZNF676 ZNF766 ZNF778 ZNF831

Column: jcb_202307079_tables1.xlsx-Fig_1C_i_-_iii_right-y_TFEB_KO_LLOMe_VS_WTLLOMe_UP
Genes (630): ACAT2 ACP6 ACTL8 ADAMTS1 ADGRL4 ADRB2 AFMID AGA AGR2 AIG1 AKT3 ALDH1L2 ALG5 ALG9 ANAPC16 ANK2 ANK3 ANKRD29 AP1M2 AQP3 ARL4C ARLN ARRDC4 ATF3 ATG4A ATOX1 ATP5F1C ATP5F1E ATP5IF1 ATP5ME ATP5MF ATP5MG ATP5MK ATP5PB ATP5PO ATP6V1F ATP6V1G1 ATP8B4 B2M BAG2 BBS10 BCHE BMF BMP2 BOD1 BOLA2 BOLA3 BRK1 BTBD9 BTG2 BZW2 C12orf57 C14orf119 C15orf40 C1S C3 C4A C5AR1 CALHM5 CALY CAMTA1 CBX3 CCDC59 CCDC88B CCL21 CCN2 CCNB1IP1 CCNE2 CD248 CD274 CD83 CD99 CDK14 CDK7 CDKN1B CEBPD CEBPZOS CENPQ CENPU CENPW CEP20 CEP57 CFB CFI CGA CHST4 CHUK CISD2 CKS1B CKS2 CLDN7 CNFN CNIH4 CNOT8 CNTN1 COA4 COA5 COMMD10 COMMD6 COPS3 COX14 COX16 COX5B COX6A1 COX6C COX7B COX7C COXFA4 CPA5 CRABP2 CRYZ CTNNB1 CWC15 CXCL16 CXCL2 DBF4 DBI DCAF5 DDOST DHRSX DLG2 DMAC1 DNAAF9 DNAH17 DNAJC12 DNAJC8 DPM1 DPPA2 DPY30 DRAM2 DTNA DYNLL1 DYNLT1 DYNLT2B EAPP EBPL ECI2 EDNRB EEF1B2 EEIG2 EGLN3 EHF EIF3E EIF3H ELP2 ELP4 EMC3 ENPEP EPHA3 ERH ERP44 ESCO1 ETFRF1 F2RL1 FAM133A FAM13A FAM162A FAXC FBLN2 FBXL4 FBXO16 FGF7 FGFR2 FSAF1 FUNDC2 GAGE12J GAGE2A GAL GALNT13 GATA5 GBP1 GBP2 GCHFR GEMIN2 GGH GGT1 GINM1 GKN1 GLRX3 GMNN GNA15 GNG7 GNPDA1 GPCPD1 GPHRB GPM6B GPR137C GPR87 GRK7 GSDMC GSN GSTA4 GSTT2 GTF2H2 GTF2H2C H1-4 H2AC16 H2AC19 H2AC25 H2AZ1 H2BC21 H3C1 H3C2 H4C14 HACD1 HADH HCAR2 HDAC1 HEATR3 HEXA HEXB HHIPL2 HIGD1A HILPDA HK1 HKDC1 HMGN3 HMGN5 HMMR HMOX1 HORMAD1 HPD HSBP1 HSBP1L1 HSD17B7 ICAM2 IDH1 IDI1 IFI30 IFI44L IFNGR1 IFRD1 IFT25 IFTAP IL6 ILF2 IMMP1L INHA INTS14 ITGB3BP ITIH4 JAGN1 KALRN KATNBL1 KCNMB4 KCTD14 KIF20B KLF7 KLHDC7B KLHL17 KLHL30 KLRG1 KRT78 LAMTOR3 LCN15 LGALS3 LIMK2 LIN52 LIN7B LIPA LRG1 LRP3 LRRIQ3 LSM10 LSM5 LTBP1 LXN MAD2L1 MAGEA11 MAGT1 MAMDC2 MAP2K6 MAP3K13 MAP3K8 MAPK8IP1 MARCKSL1 MCF2 MCF2L MDH1 MED28 MED30 MEF2C METTL4 MGST3 MLLT11 MLYCD MME MMP12 MMP17 MOAP1 MOCOS MPLKIP MPV17 MPZL2 MRC2 MRI1 MRPL11 MRPL13 MRPL33 MRPL39 MRPL41 MRPL42 MRPL48 MRPL50 MRPL54 MRPS15 MRPS33 MSMO1 MUC12 MYH8 MYL12B MYLK3 N4BP2L2 NAA10 NCBP2AS2 NCK2 NCS1 NDRG2 NDUFA1 NDUFA2 NDUFA5 NDUFAF2 NDUFAF8 NDUFB3 NDUFB5 NDUFB6 NDUFB9 NDUFC1 NDUFS5 NDUFV2 NEIL2 NEK11 NEO1 NFE2 NFKBIA NIPAL1 NKAIN1 NNMT NOPCHAP1 NPC2 NPM1 NQO1 NR4A1 NR4A3 NREP NRGN NSL1 NUDT2 NUP37 OBSL1 OLA1 OLFM1 OOEP PABPC4L PARP10 PCCB PCDH17 PCGF1 PCLAF PCMT1 PCNA PCOLCE2 PDCD10 PDE1A PDIA6 PDK4 PECAM1 PET100 PEX11A PEX2 PEX3 PFDN4 PFDN5 PGBD5 PICK1 PIERCE2 PIR PLAT PLEKHG1 PLEKHG5 PLPP7 PNPLA8 POC1B POLG2 POLR2G POLR2K POLR3G PON2 POU5F1B PPA2 PPDPFL PPFIBP2 PPIC PPIH PPIL6 PPP2R1B PRCP PRDX3 PRDX4 PRKX PRODH PROS1 PRPSAP2 PRXL2A PSAP PSMA4 PSMA5 PSMG4 PSPH PTGS2 PTN PTPRR PXT1 QPRT RAB11FIP1 RAB32 RAB3A RAC3 RAD52 RAET1L RANBP3L RASD2 RASL10B RASSF9 RBBP8 RBX1 RCN1 RCN2 RDH11 REEP1 RHOB RHOH RIDA RIMS4 RLIG1 RNF125 RNF150 RNF182 RNF212 RNF7 RNLS ROMO1 RORC RPA3 RPAIN RPL10A RPL17 RPL19 RPL26 RPL27 RPL27A RPL30 RPL32 RPL34 RPL35 RPL37A RPL39 RPL5 RPN2 RPS12 RPS15A RPS17 RPS18 RPS21 RPS24 RPS27A RPS29 RPS3 RPS3A RPS4X RPS6 RPS7 RPS8 RRP36 RSL24D1 RSPO3 RWDD1 RWDD3 S100A9 SAMD13 SARM1 SAXO5 SCIMP SDHAF2 SDHAF3 SDHB SEC11C SEC61B SELENOM SERPINB3 SERPINB4 SERPING1 SESN1 SESN3 SF3B5 SF3B6 SFT2D1 SFXN5 SH2D2A SH3BGRL SH3TC1 SINHCAF SIVA1 SKIC8 SKP1 SLC12A8 SLC22A1 SLC35A1 SLC39A6 SLPI SMIM26 SMPDL3B SNAI2 SNCA SNRPD2 SNRPG SNX5 SOD1 SORBS2 SP6 SPARC SPATA7 SPCS2 SPINK4 SPINK6 SPTSSA SQLE SREK1IP1 SRP14 SRP9 SRPX2 SS18L2 SSR4 ST14 ST3GAL5 ST6GALNAC1 STAP2 SUCLG1 SYTL2 SYTL4 TAF7 TARP TBCA TCAIM TCIM TDG TFAM TFB2M THBS1 THYN1 TIMCC TIMM10B TIMM8B TLR4 TMA7 TMEM126B TMEM14B TMEM14C TMEM238 TMEM243 TMEM35B TMEM59 TMEM70 TOMM5 TOMM7 TP53INP1 TP73 TPD52L1 TPT1 TRAPPC13 TRAPPC3L TRIAP1 TRIM54 TRMT10A TRMT10C TRNP1 TSPAN6 TSPAN8 TTC14 TTC39C TTLL1 TTYH2 TWF2 TXN TXNDC17 TYW2 UBE2E1 UBE2T UBE2V2 UBL5 UGGT2 ULBP2 UNC13A UQCC5 UQCR10 UQCRH USE1 VAMP8 VAV3 VBP1 VMA21 VTN VWF WDR12 WDR31 WFDC1 WIPF1 WNT6 WWOX YPEL2 YPEL5 ZC2HC1A ZCRB1 ZFAND1 ZFP42 ZNF100 ZNF136 ZNF32 ZNF467 ZNF517 ZNF540 ZNF566 ZNF567 ZNF572 ZNF626 ZNF676 ZNF845 ZNG1B ZNHIT1 ZNHIT3

Column: jcb_202307079_tables1.xlsx-Fig_1C_i_-_iii_right-z_WTLLOMe_VS_WTCon_DOWN; jcb_202307079_tables1.xlsx-Fig_1C_i_iv_v_right-z_WTLLOMe_VS_WTCon_DOWN
Genes (647): ABHD13 ABHD17B ABL2 ACKR3 ACP4 ACVR2A ADAMTS1 ADM ADM2 ADNP2 ADO ADRB1 ADRB2 AEBP2 AEN AKIRIN2 ALDH8A1 AMMECR1L AMOTL2 ANKRD1 ANKRD37 ANKRD49 AP1AR ARC AREG ARGLU1 ARID3B ARID5B ARL5B ARR3 ARRDC3 ARTN ASB7 ATF3 ATOSB ATXN7 ATXN7L1 B3GNT2 B3GNT5 B4GALT5 BACH1 BBC3 BCAN BCL10 BCL2L11 BCL6 BCL7A BDNF BHLHE40 BIRC3 BMP2 BRD1 BRPF1 BTG1 BTG2 C12orf76 C21orf91 C2orf69 C3orf38 C3orf52 C8G CBX4 CCDC117 CCL21 CCN1 CCN2 CCNG2 CCNL1 CCNT1 CCP110 CD248 CD274 CDC25A CDC42EP2 CDC42SE1 CDK17 CDKN1A CDKN1B CDKN2B CDR2 CDYL CENPQ CEP152 CEP85 CEP85L CFAP70 CGAS CHAC1 CHIC2 CHMP1B CISH CITED2 CITED4 CLCF1 CLK1 CLN8 CNKSR3 CNOT4 COQ10B CPA5 CPEB2 CPEB3 CPEB4 CRAMP1 CREBRF CREBZF CRY2 CRYBG2 CSRNP1 CTTNBP2NL CWC25 CXCL2 CXCL3 CXCL8 CXCR4 CYP26B1 DCUN1D3 DDX59 DLX1 DLX2 DNAJB1 DNAJB4 DNAJB9 DUSP1 DUSP10 DUSP11 DUSP16 DUSP2 DUSP4 DUSP5 DUSP6 DUSP8 DYRK1A DYRK2 E2F3 E2F6 E2F8 EAF1 EDN1 EGR1 EGR2 EGR3 EHF EIF1 ELAVL2 ELF2 ELL EMP1 ENC1 EPC2 EPGN EPHA2 EPPK1 ERRFI1 ESR2 ETV3 EXOC8 F3 FAM110C FAM222B FAM76B FAP FBXL12 FBXL3 FBXO30 FBXO33 FBXO46 FBXW7 FEM1C FGD4 FMN2 FNDC8 FOS FOSB FOSL1 FOSL2 FOXA1 FOXC1 FOXC2 FOXN2 FOXO3B FRAT1 FRAT2 FRMD4B FRS2 FUT1 FZD7 GABARAPL1 GADD45A GADD45B GATA6 GCNT2 GDF15 GEM GLCCI1 GNE GPATCH2 GPCPD1 GPR3 GPRC5A GRPEL1 GRPEL2 GSDMC H1-0 HAPSTR1 HAS2 HAS3 HBEGF HBP1 HECA HERPUD1 HES1 HIC2 HJURP HLA-DMB HMGCR HMGCS1 HMGXB4 HOXA5 HRH1 HSPA13 HSPB8 IDI1 IER2 IER3 IER5 IL16 IL1RAP IL20 IL6 ING1 INSIG1 INTS6 INTU IP6K2 IRF1 IRF2BP2 IRF2BPL IRGQ IRS2 ISL1 ISL2 ITPRIP JADE1 JAG1 JARID2 JMJD1C JOSD1 JUN JUNB JUND KALRN KANSL1 KBTBD2 KBTBD8 KCNJ12 KCTD5 KCTD6 KDM6A KDM6B KIAA1586 KLF10 KLF11 KLF2 KLF3 KLF4 KLF5 KLF6 KLF7 KLF9 KLHL15 KLHL24 KLHL28 KLHL30 KLHL31 KRT17 KRT34 KRTAP5-1 LATS2 LCORL LDLR LENG8 LIF LIN52 LIPT1 LNX2 LOC102724428 LRATD2 LRIF1 LRIG3 LURAP1L LYSMD1 MAFF MAFG MAFK MANSC1 MAP1LC3B MAP3K8 MCL1 MCPH1 MED17 MEF2C MEF2D MEX3C MICB MIDEAS MIDN MIER1 MIER3 MIS12 MITF MNT MOAP1 MSANTD4 MSL2 MSMO1 MTBP MTF1 MXD1 MYADM MYC MYT1L NAB2 NABP1 NANP NCKAP5L NCOA7 NDEL1 NEDD9 NET1 NFE2L2 NFIL3 NFKBIE NFKBIZ NFXL1 NKX2-5 NOCT NPAT NR1D1 NR1D2 NR4A1 NR4A2 NR4A3 NRARP NT5DC3 NUAK2 NUFIP2 OBI1 OSER1 OTUD1 OTUD3 PAPOLG PAQR6 PARD6B PCGF1 PDCD7 PDE4B PDE4D PDK4 PELI1 PER1 PFKFB3 PGBD2 PGBD4 PHLDA1 PHLDA2 PHLDB2 PIM1 PIM3 PIP5K1A PLAUR PLD6 PLEKHF2 PLEKHO2 PLK2 PLK3 PLK4 PMAIP1 PNN PNPLA8 PNRC1 PNRC2 POC5 PPP1R15A PPP1R15B PPP1R18 PPP1R3B PPP1R3C PPP1R3G PPTC7 PRDM1 PRDM2 PRICKLE2 PRRG1 PTCH1 PTGER4 PTGS2 PXDC1 PYGM PYGO2 RAB33B RABGGTB RASA2 RASD1 RASSF3 RASSF9 RBM12B RBM33 RBM48 RELT RETREG1 RGMB RGS16 RGS2 RHEBL1 RHOB RIMKLB RIN2 RND3 RNF103 RNF111 RNF138 RNF139 RNF168 RNF19A RNF19B RNF223 RNF44 RPL36A RSRC2 RSRP1 RUMY4 RUNX2 RUSC2 RYBP SAT1 SAV1 SCAF4 SCAF8 SCAND3 SDC4 SDE2 SEMA4C SERPINE1 SERTAD1 SERTAD2 SESN2 SGK1 SGMS1 SGO1 SH3RF1 SIAH1 SIAH2 SIK1 SINHCAF SIX2 SKIL SLC16A6 SLC19A2 SLC25A25 SLC25A36 SLC2A14 SLC2A3 SLC2A6 SLC30A1 SLC38A2 SLFNL1 SMAD7 SMIM13 SNAI1 SNAI2 SNAPC1 SNIP1 SNRK SNX16 SOCS3 SOCS5 SOCS6 SOWAHC SOX4 SP4 SPATA2 SPATA2L SPRED1 SPRY2 SPRY4 SRF SRFBP1 SRSF5 ST3GAL1 STAP2 STARD4 STC2 STRN3 STX11 STX3 SUSD6 TAF1A TAF1D TBX3 TCEANC TCF7L2 TCIM TENT4A TFAP2C TGFA TGIF1 THAP5 THBS1 TICAM1 TIPARP TLE3 TLK2 TLNRD1 TM4SF1 TMCC1 TMEM39A TNFAIP3 TNFRSF10A TNFRSF10B TNFRSF10D TNFSF9 TOB1 TOB2 TOPORS TRAPPC14 TRIB1 TRIM11 TRIM23 TSC22D1 TSC22D2 TSKS TSSK3 TUFT1 TXNIP UBALD1 UBALD2 UBC UGCG USP36 USP42 UTP25 VEGFA VGLL4 VPS37B WDR47 WEE1 WHAMM WNT3 WSB1 XRCC2 YAE1 YOD1 YRDC ZBTB1 ZBTB10 ZBTB21 ZBTB34 ZBTB35 ZBTB43 ZBTB5 ZBTB6 ZBTB8A ZC2HC1A ZC3H12A ZC3H12C ZCCHC3 ZCCHC8 ZEB2 ZFAND5 ZFP36 ZFP36L1 ZFP36L2 ZFP62 ZFTA ZIC2 ZIC5 ZKSCAN5 ZNF10 ZNF100 ZNF12 ZNF121 ZNF124 ZNF136 ZNF160 ZNF165 ZNF181 ZNF184 ZNF200 ZNF217 ZNF222 ZNF227 ZNF24 ZNF263 ZNF267 ZNF274 ZNF28 ZNF280C ZNF281 ZNF300 ZNF317 ZNF331 ZNF350 ZNF354B ZNF367 ZNF394 ZNF416 ZNF430 ZNF441 ZNF473 ZNF480 ZNF507 ZNF529 ZNF530 ZNF543 ZNF548 ZNF551 ZNF557 ZNF562 ZNF567 ZNF57 ZNF586 ZNF587B ZNF597 ZNF614 ZNF644 ZNF646 ZNF654 ZNF670 ZNF678 ZNF680 ZNF697 ZNF699 ZNF708 ZNF721 ZNF765 ZNF776 ZNF791 ZNF800 ZNF816 ZNF841 ZNF845 ZNF888 ZNRF3 ZSCAN9 ZSWIM6 ZUP1

Column: jcb_202307079_tables1.xlsx-Fig_1C_i_-_iii_right-y-z_only_overlap
Genes (39): ADAMTS1 ADRB2 BMP2 CCL21 CCN2 CD248 CD274 CENPQ CPA5 CXCL2 EHF GPCPD1 GSDMC IDI1 IL6 KALRN KLF7 KLHL30 LIN52 MEF2C MOAP1 MSMO1 NR4A1 NR4A3 PCGF1 PDK4 PNPLA8 PTGS2 RHOB SINHCAF SNAI2 STAP2 TCIM THBS1 ZC2HC1A ZNF100 ZNF136 ZNF567 ZNF845

Column: jcb_202307079_tables1.xlsx-Fig_1C_i_iv_v_left-x_7_KO_con_VS_WT_con_DOWN
Genes (1051): ABCA1 ABCA4 ABCA5 ABHD13 ABHD8 ABLIM2 ACE2 ACTA2 ACTBL2 ACTG2 ADAP1 ADCY10 ADGRG6 ADGRL2 AFAP1 AFP AGFG1 AGPAT4 AGTPBP1 AHRR AKAP6 AKR1B1 AKR1B10 AKR1C1 AKR1C2 AKR1C3 ALCAM ALDH1A2 ALDH2 ALPK3 ALPP AMIGO2 AMOTL2 AMPD3 AMY1A AMY2B ANGPTL2 ANGPTL4 ANKH ANKRD1 ANKRD33B ANKRD37 ANO2 ANTXR1 ANXA10 AOC2 AOC3 AOX1 AP3B2 AP3S1 APLF APOLD1 ARB2A AREG AREL1 ARFGAP3 ARHGAP28 ARHGDIB ARHGEF28 ARHGEF35 ARID3A ARL5A ARRDC4 ASAP2 ASRGL1 ATG7 ATOH8 ATP13A3 ATP1B1 ATP2A3 ATP6V0A4 ATP8B2 AXIN2 AZI2 B4GALT6 BAAT BACH2 BAMBI BATF3 BCAM BCHE BCL2 BCL2L1 BCL6 BCLAF3 BCO2 BDKRB1 BDKRB2 BDNF BEND6 BHLHE40 BICC1 BICDL1 BIRC3 BMF BMP2 BMP4 BMPR1B BNC2 BTBD6 BTG1 C10orf62 C10orf67 C10orf90 C11orf71 C15orf61 C16orf86 C1QL1 C1QTNF1 C1QTNF3 C1S C1orf21 C1orf53 C2CD4A C2orf78 C3 C4A C4B C5orf46 C6orf62 C8orf74 CACHD1 CACNA1G CADM4 CALHM4 CALHM5 CAMSAP3 CANT1 CAPRIN2 CAPSL CARD14 CASP9 CASS4 CASTOR2 CAV2 CAVIN2 CBFA2T3 CBR4 CCDC126 CCDC68 CCDC71L CCDC91 CCDC92 CCL26 CCL5 CCM2 CCN1 CCN2 CCR1 CCR6 CD177 CD180 CD24 CD274 CD99 CDC25B CDC42BPG CDC42EP2 CDC42EP3 CDH1 CDH12 CDH2 CDIN1 CDKN1A CDKN2A CDKN2B CEBPA CEBPB CEMIP CEMIP2 CEP126 CES1 CFAP45 CFAP70 CFH CGA CHIC2 CHRD CHRNA4 CHRNA7 CHRNA9 CHRNG CHSY1 CITED1 CITED4 CLCN4 CLDN1 CLEC18B CLHC1 CLIC2 CLIP4 CLMN CNN3 CNRIP1 CNTNAP4 COA6 COL16A1 COL1A1 COL24A1 COL27A1 COL4A1 COL4A2 COL4A3 COL4A4 COL4A6 COL5A1 COL5A3 COL8A1 CORIN COX6B2 CPEB1 CPEB4 CRACDL CRB1 CREB5 CREBZF CREG1 CRIM1 CRIPT CRISPLD2 CRTC3 CRYAB CRYBG2 CSAG1 CSAG3 CSNK1D CSPG5 CSRNP1 CSRP1 CSTF3 CT83 CTSK CUX1 CXCL11 CXCL8 CYBRD1 CYP11A1 CYP26B1 CYP27A1 CYP2B6 CYP2C18 CYP2S1 CYP4F11 CYSRT1 CYTH1 DAAM1 DAB2 DAPK2 DCBLD2 DDAH1 DDIT3 DGAT2 DHRS2 DHRS3 DIAPH3 DIPK1A DIRAS1 DLG2 DLL3 DLX3 DLX4 DMBT1 DMD DMRTA1 DNAH17 DOCK8 DPY19L2 DRAM1 DTX2 DUOX1 DUSP1 DUSP10 DUSP23 DUSP4 DUSP6 DUSP8 DYRK2 DYRK4 EBI3 ECHDC3 EDNRB EEIG2 EFEMP1 EFNA2 EFNA5 EGFLAM EGLN1 EHF ELFN2 ELOVL3 EML5 ENPP2 EPAS1 EPB41L3 EPB41L4A EPB41L5 EPGN EPS8 ERGIC1 ERMAP ERRFI1 ETV4 ETV5 EXOC3 F3 F8A2 FAAH2 FAAP24 FAM110A FAM124A FAM133A FAM167A FAM167B FAM171A2 FAM177A1 FAM194C FAM20A FAM222B FAM50B FAM78A FAM78B FAP FAXC FBLIM1 FBLN5 FBP1 FBXL17 FBXL5 FBXO2 FBXO4 FBXO44 FCMR FGA FGF12 FGF13 FGF2 FGFBP1 FGG FGL1 FHDC1 FHL2 FIBIN FLACC1 FLT4 FMNL3 FNDC7 FOSL2 FOXN1 FRMD3 FRMD4B FRMD6 FRMPD4 FRY FST FSTL3 FUCA1 FYN FZD1 FZD10 FZD4 GAB2 GABARAPL1 GABPB1 GABRA3 GALNT2 GAREM2 GARRE1 GAS7 GDA GDF15 GDPD5 GGACT GGT1 GHDC GIPC3 GJB3 GJB5 GKN1 GLCE GLI2 GLI3 GLIPR1 GLRX GLRX5 GMFB GNAO1 GNAQ GNAT2 GNB5 GNG11 GNG4 GPCPD1 GPM6B GPR137 GPR161 GPR37 GPR39 GPR50 GPR83 GPRC5A GPRC5B GRIK2 GRIN3A GRK5 GSDMC GSN GSTM1 GSTM2 GSTM3 GSTM4 GSTT2 H1-0 H1-2 H2AC18 H2AC19 H2AC6 H2AJ HAS2 HBP1 HCN2 HDC HEG1 HERC5 HES1 HHAT HIGD2A HLA-DMB HMCN1 HMOX1 HNRNPLL HOXA13 HOXA5 HOXB13 HOXC13 HOXD10 HOXD11 HOXD4 HR HRK HSD17B6 HSPA12A HSPA2 HTRA1 HTRA3 HYPK ID1 ID2 IER3 IER3IP1 IFI44 IFIT1 IFIT2 IFIT3 IFNGR1 IGFBP3 IGFBP7 IGSF1 IGSF10 IGSF9 IL15 IL17RE IL18 IL18R1 IL1B IL22RA1 IL2RG IL6 IL7R INHBA INHBB INHBE INPP1 INSIG2 INSL4 IQGAP3 IRAK2 IRF2BP1 IRF2BP2 IRF2BPL IRGQ IRS1 ISG15 ISLR ITGA2 ITGB4 ITGB5 ITGB8 ITM2A ITM2C ITPK1 JAG1 JAG2 JPH2 JUN JUNB JUP KATNAL1 KCNJ12 KCNJ2 KCNK3 KCNN3 KCTD1 KIAA0040 KIAA0319 KIAA0825 KIFAP3 KLF17 KLF5 KLF6 KLHL29 KLHL31 KLHL38 KLHL4 KLRC3 KRT14 KRT17 KRT34 KRT7 KRT80 KRTAP5-1 LACTB LAMA4 LAMB3 LARP6 LEPR LGALS9B LHX1 LHX6 LIF LIFR LIMS2 LINGO2 LIPH LMCD1 LMO4 LMTK1 LOC102724197 LONRF2 LOX LPL LRIG1 LRIT3 LRP10 LRP11 LRRC26 LRRC7 LRRC8C LRRN2 LTBP2 LYPD5 LZTS3 MAD2L2 MAFB MAFF MAGEA1 MAGEB17 MAGED1 MAML3 MAN1A1 MAP2K5 MAP3K10 MAP3K13 MAP3K15 MAP3K7CL MAP7D2 MAPRE3 MARCKS MARCO MASP2 MAST4 MBP MCF2 MED10 MEIS3 MEOX1 MESP1 MEST MEX3B MFAP3L MFAP5 MFF MFGE8 MGLL MGST1 MISP MLLT11 MMD MME MOB3B MRPL34 MRPL54 MRPS24 MSX1 MT1F MUC1 MUC13 MUC3A MYADM MYCL MYEOV MYH10 MYLK MYO1G MYO5B MYOCD MYT1L NAAA NABP1 NALCN NAMPT NAV3 NBR1 NCAM2 NCF2 NDC1 NDFIP2 NDRG1 NDRG2 NEBL NEDD1 NEDD9 NEGR1 NEIL3 NEK7 NFIL3 NFKBIZ NKD2 NKPD1 NKX2-5 NMT2 NOG NPAS2 NPFFR2 NPIPB6 NT5E NTN4 NUAK1 NUAK2 NXN NXPE3 NYAP2 OAS2 OASL OAZ2 OGFRL1 OLFML2B OLR1 ONECUT2 OPN3 OPTN OR2S2 OSBP2 OSBPL3 OSGIN1 OSGIN2 OSMR OTUD1 OTUD7A OTULINL OVCA2 P4HA2 P4HA3 PABPN1L PAGE1 PAIP1 PANX1 PAPPA PAPSS2 PARD3 PARD3B PCDH1 PCDH9 PCDHB2 PCDHGB7 PCGF5 PDCD1LG2 PDE10A PDGFRL PDLIM1 PDP1 PDZD2 PDZK1 PEDS1 PGM2L1 PGRMC2 PHF1 PHLDA1 PHLDB2 PHYHIP PI3 PICALM PID1 PINK1 PITPNC1 PKP2 PLAAT4 PLAC8 PLAG1 PLAU PLCB4 PLEKHA5 PLEKHA6 PLEKHG1 PLEKHG2 PLEKHO2 PLK2 PLPP3 PLPPR2 PLSCR3 PLXNA2 PLXNB3 PMAIP1 PMEPA1 PNKD PNPLA8 PNRC1 PODXL2 POLE4 POLN POLRMT POMP PPFIBP1 PPM1K PPP1R36 PPP1R3F PPP2R5B PRAG1 PRAME PRDM1 PRG4 PRICKLE2 PROSER2 PRRG4 PRRX2 PSG4 PSG9 PTGR1 PTGS2 PTPRG PTPRS PXDN PXN PYGM RAB11B RAB30 RAB32 RAB5B RAPGEF3 RARRES2 RASSF5 RASSF6 RASSF8 RBKS RBM48 RBMS2 RBMS3 RBPMS RBPMS2 RDH10 REEP1 RETREG1 RFK RGS16 RHOBTB3 RHOQ RIGI RIMKLB RIPK4 RND3 RNF19A RNF212 RNF24 RNF43 ROR1 RP1L1 RPH3AL RPRD1A RSPH4A RSPH6A RSPO3 RTKN2 RTN1 RUSC2 RWDD4 RYR2 S100A14 S100P SAA1 SACK1A SAMD11 SAMD12 SAMD4A SAP30L SARM1 SASH1 SAT1 SAV1 SAYSD1 SBSPON SC5D SCARA3 SCCPDH SCNN1D SDC2 SDR16C5 SECTM1 SELENOO SEMA5A SEMA6D SENP2 SERPINE1 SERPINE2 SERTAD2 SERTAD4 SFT2D3 SGSM1 SH2D1B SH3BP4 SH3GL2 SH3RF3 SH3TC2 SHB SHROOM3 SIGIRR SKA2 SKIL SLC12A7 SLC12A8 SLC15A3 SLC16A2 SLC1A1 SLC22A15 SLC22A23 SLC22A3 SLC22A4 SLC22A5 SLC25A35 SLC25A45 SLC26A9 SLC2A12 SLC35C1 SLC35F3 SLC37A3 SLC39A3 SLC39A8 SLC46A1 SLC48A1 SLC49A3 SLC5A5 SLC68A1 SLC6A12 SLC6A3 SLC7A11 SLC9A3 SLFN12 SLIT1 SLPI SMAD3 SMAD6 SMAD9 SMPD1 SMPDL3A SNAI2 SNCA SNF8 SNPH SNRK SNTB1 SNX18 SOCS3 SORBS2 SP2 SPAG1 SPANXB1 SPATA31F1 SPIN4 SPINK1 SPINK13 SPINK5 SPOCK1 SPRED2 SPRY2 SPRY4 SPTBN5 SQOR SQSTM1 SRGAP2C SRGAP3 SSX1 ST3GAL3 ST8SIA5 STARD4 STARD5 STK17A STRA6 STS STX11 STX8 STXBP5L SULF1 SYNE3 SYT16 SYT17 SYT4 TAC3 TAFA2 TAGLN2 TBC1D1 TBC1D17 TBC1D19 TBC1D2 TBC1D25 TBCEL TBX19 TBX20 TCEANC TCF7L1 TCIM TCP11L2 TDO2 TDP2 TDRD1 TDRD7 TEAD1 TECTA TEK TESC TFAP2C TFRC TGFA TGFB1 TGFB2 TGFB3 TGFBI TGIF1 TGM2 THAP2 THBD THBS1 THSD4 TIMP2 TIMP3 TINAGL1 TLR3 TLR4 TMCC2 TMEM117 TMEM121 TMEM127 TMEM160 TMEM178B TMEM236 TMEM260 TMEM37 TMEM45A TMEM52 TMEM52B TMEM54 TMEM74 TMEM9B TMOD2 TMPRSS5 TNC TNF TNFAIP1 TNFAIP3 TNFRSF21 TNFRSF8 TNFSF15 TNFSF4 TNIP3 TNS1 TNS4 TNXB TOM1L2 TOX2 TP53INP2 TPD52L1 TPPP TPRKB TRABD2B TRIM16 TRIM29 TRIM59 TRIM6 TRIQK TSHZ2 TSKU TSPAN2 TTC7B TTC9 TTLL7 TUFT1 TUSC3 TXNIP TXNRD1 TXNRD2 UBALD2 UBASH3B UBE2E3 UBE2F UBE2H UCN UGCG UGT1A7 UHRF2 UNC13A USP12 USP2 USP44 VSIR VTN VWA5A VWCE WIPF1 WNT16 WNT5A WWC3 XAGE2 XDH YIPF1 YPEL3 YPEL5 ZBED8 ZBTB4 ZC3H10 ZC3H12C ZCCHC8 ZDHHC11B ZDHHC2 ZDHHC4 ZFAND3 ZFHX4 ZFYVE1 ZNF10 ZNF185 ZNF222 ZNF284 ZNF354A ZNF467 ZNF530 ZNF618 ZNF684 ZNF703 ZNF704 ZNF780B ZNF862 ZNHIT1 ZSWIM4 ZXDB ZYX

Column: jcb_202307079_tables1.xlsx-Fig_1C_i_iv_v_left-y_7KO_LLOMe_VS_WT_LLOMe_DOWN
Genes (1296): A3GALT2 AAK1 ABCA5 ABHD2 ABHD8 ABLIM2 ADAMTS3 ADAP1 ADGRG6 ADGRL3 AFAP1 AFDN AFG2A AGFG1 AGPAT4 AGTPBP1 AHRR AKAP13 AKIP1 AKR1B1 AKR1B10 AKR1C1 AKR1C2 AKR1C3 ALDH1A2 ALDH1B1 ALG10B ALKBH5 ALPK3 ALPP AMIGO2 AMOTL2 AMPD3 AMY1A AMY1B ANGPTL2 ANGPTL4 ANKH ANKRD1 ANKRD2 ANKRD33B ANO2 ANTXR1 ANXA10 AOC2 AOC3 AOPEP AOX1 AP3B2 AP3S1 APBB2 APLF APOLD1 APPBP2 ARB2A AREG AREL1 ARF6 ARHGAP28 ARHGAP32 ARHGAP6 ARHGDIB ARHGEF28 ARID1A ARID3A ARL2 ARL5A ARPP19 ARRDC3 ARRDC4 ASAP2 ATG7 ATG9A ATL3 ATOH8 ATP13A3 ATP1B1 ATP2A3 ATP6V0A4 ATP6V1D ATP7A ATP8B2 AUTS2 AZI2 BACH2 BAD BAMBI BATF3 BBLN BCAM BCHE BCL2 BCL2L1 BCL3 BCL6B BCL9L BCO2 BDKRB1 BDKRB2 BDNF BICC1 BICDL1 BIK BIRC3 BMF BMP2 BMP4 BMPR1B BNC2 BPIFB4 BRAF BTBD7 BTBD8 BTG1 C10orf62 C10orf90 C18orf54 C1QL1 C1QTNF1 C1S C1orf21 C1orf226 C20orf141 C2CD4C C3 C4A C4B C4orf46 C5orf46 C6orf62 C8orf74 C8orf82 CAB39L CACHD1 CACNA1G CACNA1H CALHM4 CAMK1D CAMSAP3 CANT1 CAPG CASP2 CASP9 CASTOR2 CAV2 CAVIN3 CBARP CBFA2T3 CBR4 CBX5 CCDC106 CCDC68 CCDC71L CCDC91 CCDC92 CCL5 CCM2 CCN1 CCN2 CCN5 CCNC CCND1 CCNI CCT6B CD101 CD177 CD180 CD24 CD274 CD47 CDC14B CDC42BPA CDC42EP2 CDC42EP3 CDH1 CDH12 CDH2 CDIN1 CDK17 CDK6 CDKAL1 CDKN2A CDKN2B CDKN3 CEBPA CEBPB CEMIP2 CES1 CGA CGGBP1 CHD3 CHP1 CHRD CHRDL2 CHRNA9 CHST15 CHSY1 CIMAP1C CITED4 CLCN4 CLDN1 CLEC18C CLIC2 CLIC3 CLMN CLPTM1L CNOT6 CNRIP1 CNTNAP4 COL12A1 COL13A1 COL16A1 COL1A1 COL4A1 COL4A2 COL4A3 COL4A4 COL4A6 COL5A1 COL5A3 COL8A1 CORIN COX8A CPEB1 CPEB2 CPEB4 CRACDL CRB1 CREB5 CREBL2 CREG1 CREM CRIM1 CRIPT CRISPLD2 CRMP1 CRTC3 CSAG3 CSRNP1 CSRP1 CSTF3 CTAG2 CTDSP1 CTDSP2 CTDSPL CTSS CTU1 CUX1 CXCL10 CXCL11 CYBB CYBRD1 CYP19A1 CYP26B1 CYP2S1 CYP39A1 CYP4F11 CYSRT1 CYTH1 DAB2 DCBLD2 DCP2 DDAH1 DENND1B DGAT2 DHRS2 DHRS3 DIAPH3 DIRAS1 DLG2 DLL3 DLX3 DLX4 DMBT1 DMD DMRTA1 DNAH11 DNAH17 DOCK5 DOCK8 DOK7 DPY19L1 DPY19L3 DPYSL2 DRAM1 DRP2 DSC2 DSEL DST DTX4 DUSP1 DUSP23 DUSP4 DUSP6 DUSP8 DYNC1H1 DYRK2 DYRK4 ECHDC3 EDN1 EDNRA EDNRB EEIG2 EFCAB13 EFNA2 EFNA5 EGFLAM EGFR EGLN1 EGR1 EGR3 EHD1 EID2 EIF4E3 EIF4EBP2 ELFN2 ELMO1 ELOVL3 EMILIN1 ENC1 ENTREP1 EOMES EPAS1 EPB41L3 EPB41L4A EPB41L5 EPGN EPN1 EPS8 ERBIN ERGIC1 ESPNL ETNPPL ETV4 ETV5 EVC EVI5 EXOC3 EXOC5 F3 F8A1 F8A2 FAAH2 FAAP20 FAM124A FAM167B FAM171A2 FAM174C FAM20A FAM78B FBLIM1 FBLN5 FBN1 FBXL17 FBXL5 FBXO2 FBXO4 FBXO9 FBXW2 FCER1G FCGBP FCMR FEM1B FGA FGF12 FGF13 FGF2 FGG FGL1 FHDC1 FHIP1A FHL1 FHL2 FIBIN FIZ1 FKBPL FLNB FLOT1 FLRT3 FMNL3 FN1 FOSL2 FOXC1 FOXE1 FOXO1 FRMD3 FRMD4A FRMD6 FRMD7 FRS2 FRY FST FSTL3 FTH1 FUCA1 FYN FZD1 FZD10 FZD2 FZD4 FZD7 FZD9 G6PD GAB2 GABARAPL1 GABRA3 GADD45GIP1 GALNT12 GALNT2 GAREM1 GAREM2 GARIN1B GARRE1 GAS2L1 GAS7 GATA6 GATAD2B GBP5 GCLM GDA GDPD5 GGT1 GHDC GIPC3 GJB3 GJB5 GKN1 GLCE GLI2 GLI3 GLIPR1 GLRX GMFB GNA12 GNA14 GNAI1 GNAO1 GNAQ GNAT2 GNB5 GNG11 GNG12 GNG4 GNPAT GOLGA7B GP1BA GPM6B GPN2 GPR161 GPR162 GPR176 GPR37 GPRC5B GREB1 GREB1L GSK3B GSN GSTM1 GSTM2 GSTM3 GSTM4 GSTT2 GSTT2B GTF2IRD2B GUCY1A2 GXYLT2 GZMM H1-0 H1-2 H2AC18 H2AC19 H2AC6 H2AJ H4C8 HAS2 HCAR3 HCN2 HDAC4 HDC HEBP2 HECTD4 HEG1 HERC3 HERC5 HES1 HGSNAT HHAT HIGD1B HIGD2A HIVEP1 HIVEP2 HLA-DMA HMCN1 HMOX1 HNRNPLL HOXB13 HOXC13 HOXD10 HOXD11 HPS5 HPS6 HPSE HR HRK HROB HSD17B13 HSD17B6 HSPA12A HSPA2 HTRA1 HTRA3 HUS1 ICMT ID1 ID2 IER3IP1 IFI44 IFIT1 IFIT2 IFIT3 IFITM10 IGFBP3 IGFBP6 IGFBP7 IGSF1 IGSF9 IL15 IL17RE IL18 IL18R1 IL1A IL20 IL22RA1 IL2RG IL6 IL7R IMMP2L INHBB INPP1 INSIG2 INSL4 INTS15 INTS3 IPO13 IPO8 IQGAP3 IRF2BP1 IRF2BPL IRGQ IRS1 ISG15 ITGA2 ITGB1BP1 ITGB3 ITGB4 ITGB5 ITGB8 ITM2C ITPK1 ITPR1 ITPR2 JAG1 JAG2 JPH2 JUNB JUP KANK2 KANK4 KCNAB2 KCNJ12 KCNJ18 KCNJ2 KCNK2 KCNK3 KCTD1 KIAA0040 KIAA0319 KIAA1191 KIAA1549 KIFAP3 KLF13 KLF4 KLF5 KLF9 KLHDC7B KLHL29 KLHL4 KLHL42 KLRC2 KLRC3 KPNA1 KRT14 KRT17 KRT34 KRT6A KRT7 KRT80 KRT81 KRT9 LACTB LAGE3 LAMA4 LAMB3 LARP6 LBH LCN10 LCOR LEPR LGALS13 LGALS9B LGALSL LHX2 LHX9 LIF LIFR LIMS2 LINGO2 LMO4 LMTK1 LOC102724197 LOX LPL LPP LRFN1 LRFN3 LRIG1 LRP1 LRP10 LRP11 LRRC26 LRRC37A3 LRRC8C LRRN2 LSM3 LTBP2 LVRN LYPD6 LYPLAL1 LZTS3 MAB21L3 MACF1 MAFB MAGEA1 MAGED1 MAL2 MAML2 MAML3 MAMLD1 MAN1A1 MAP1S MAP2K2 MAP2K5 MAP3K10 MAP3K11 MAP3K13 MAP3K15 MARCKS MARCO MARK4 MASP1 MAST4 MB21D2 MBD2 MBD5 MBD6 MBNL3 MBOAT2 MBP MCF2 MED12L MED16 MEIS3 MEOX1 METTL27 MEX3B MFAP3L MFAP5 MFF MFGE8 MFHAS1 MGLL MGST1 MIA2 MICAL2 MINDY2 MISP MKI67 MLLT1 MMADHC MME MN1 MOB3B MORC2 MPRIP MRO MRPL34 MRPS24 MSH4 MSX1 MT1F MTAP MTFR1L MTLN MTURN MTX2 MUC1 MUC13 MUC2 MUC3A MYADM MYCL MYEOV MYH10 MYH9 MYLK MYO16 MYO1G MYO5B MYOCD N4BP2L1 NADK2 NAGK NALCN NAMPT NAV2 NAV3 NBEAL1 NBL1 NCAM2 NCF2 NDC1 NDFIP2 NDRG1 NDUFA3 NDUFAF8 NDUFS6 NEBL NEDD4L NEDD9 NEGR1 NEK7 NENF NF1 NF2 NFIB NFIL3 NFKBIL1 NGRN NHLRC2 NHSL1 NICOL1 NKD2 NKX2-5 NLRP14 NME2 NOG NOX5 NPAS2 NPFFR2 NPL NPR3 NR3C2 NREP NRP1 NT5E NTN4 NUAK1 NUCKS1 NUDT14 NXN NXPE3 NXT2 NYAP2 OAS2 OASL OAZ2 OGFRL1 OLFM2 OLR1 ONECUT2 OPN3 OPTN OSBP2 OSBPL3 OSGIN2 OSMR OTUD1 OTUD7A OTULINL OXLD1 PAFAH1B2 PAG1 PAGE1 PAIP1 PANX1 PAPPA PAPPA2 PAPSS2 PAQR5 PARD3B PARD6G PAXX PCDH9 PCDHB2 PCGF5 PCLO PCNP PCNX1 PDCD1LG2 PDE10A PDLIM1 PDLIM5 PDP1 PDZD2 PDZK1 PDZK1IP1 PELI2 PGM2L1 PGRMC2 PHF1 PHLDB2 PHPT1 PHYHIP PI15 PI3 PICALM PID1 PIEZO2 PIGB PINK1 PIP5K1C PITPNC1 PIWIL3 PKP2 PLAAT3 PLAAT4 PLAC1 PLAC8 PLCXD2 PLEKHA5 PLEKHA6 PLEKHG1 PLEKHG2 PLEKHO2 PLK2 PLPP3 PLPPR2 PLSCR4 PLXNA2 PMEPA1 PNPLA1 PNRC1 PODXL2 POLDIP2 POLE4 POLN POLR2L POLRMT POMGNT2 POMP POMZP3 PPFIBP1 PPM1H PPM1L PPP1R14B PPP1R1C PPP1R3F PPP2CB PPP2R2B PPP2R5B PPP6C PRAG1 PRAME PRDM1 PRELID1 PRG4 PRICKLE2 PRKCE PRKCG PRKRA PRMT2IP PROSER2 PROX2 PRR5L PRRC2A PSG4 PSG5 PSMB8 PTBP3 PTGES PTGR1 PTGS2 PTPN12 PTPRE PTPRG PTPRS PTRHD1 PTS PXDN PXN RAB11B RAB30 RAB32 RAB5B RAB5IF RABGAP1 RAC1 RALGAPA2 RANBP17 RAPH1 RARRES2 RASD1 RASGRP1 RASSF5 RASSF8 RBKS RBMS2 RBMS3 RBPMS RBPMS2 RDH10 REEP1 RERE RFK RFX3 RGP1 RHOB RHOBTB3 RHOQ RIGI RIMKLB RIMOC1 RIPK4 RIPOR3 RNF157 RNF19A RNF208 RNF212 RNF213 RNF217 RNF24 RNF43 ROR1 RP1 RP1L1 RPH3AL RPRD1A RRBP1 RREB1 RSPH6A RSPO3 RTKN2 RTN1 RTP1 RUSC2 RWDD1 RYR1 RYR2 S100A14 S100A9 S100P S1PR3 SAA1 SACK1A SAMD11 SAMD12 SAMD4A SAP30L SARM1 SASH1 SAT1 SATB2 SAYSD1 SCARA3 SCCPDH SCN3A SDC2 SDR16C5 SECTM1 SEH1L SEMA3A SEMA5A SENP2 SERPINE1 SERPINE2 SERTAD2 SERTAD3 SERTAD4 SESN3 SFT2D2 SGMS2 SGSM1 SH3BP4 SH3GL2 SH3RF3 SH3TC1 SH3TC2 SHB SHROOM3 SIK3 SIRT2 SKA1 SKA2 SKIL SLC12A2 SLC12A7 SLC12A8 SLC15A3 SLC16A2 SLC1A1 SLC1A3 SLC1A4 SLC22A15 SLC22A23 SLC22A4 SLC22A5 SLC25A42 SLC26A4 SLC26A9 SLC27A2 SLC2A13 SLC35C1 SLC35E4 SLC35F3 SLC36A4 SLC39A8 SLC3A1 SLC44A3 SLC46A1 SLC47A2 SLC48A1 SLC68A1 SLC6A3 SLC6A6 SLC7A1 SLC7A11 SLC9B1 SLFN12 SLIT1 SLPI SMAD4 SMAD6 SMDT1 SMYD2 SNAI2 SNCA SNF8 SNPH SNRK SNTB1 SNX18 SOCS3 SORBS2 SORCS1 SORT1 SPANXB1 SPEF2 SPIN4 SPINK13 SPINK5 SPNS3 SPOCK1 SPOPL SPRED1 SPRED2 SPRY1 SPRY2 SPRY4 SPTAN1 SPTBN1 SPTBN5 SQOR SQSTM1 SREBF2 SRGAP1 SRGAP2 SRGAP2B SRGAP3 SRRM5 SRXN1 SSH2 SSUH2 SSX1 ST3GAL3 ST8SIA5 STAT5B STK17A STK17B STRA6 STS STX8 SULF1 SV2A SVEP1 SYNM SYNPO SYPL1 SYT1 SYT16 SYT17 SYT4 SYT5 TADA3 TAFA2 TAGLN2 TAP1 TARS3 TAS2R20 TBC1D1 TBC1D2 TBC1D5 TBCEL TBX1 TBX20 TCF7 TCF7L1 TCF7L2 TCIM TDO2 TDP2 TDRD1 TDRD12 TEAD1 TENM3 TESC TESK1 TESMIN TFAP2C TFDP2 TFRC TGFA TGFB1 TGFB2 TGFB3 TGFBR2 TGFBR3L THAP10 THBD THBS1 THSD4 TIGD3 TIMP2 TIMP3 TINAGL1 TJP1 TLE1 TLL1 TLN2 TLR3 TLR4 TM9SF2 TMBIM4 TMCC1 TMEM117 TMEM127 TMEM139 TMEM160 TMEM167A TMEM170B TMEM178B TMEM230 TMEM248 TMEM260 TMEM37 TMEM45A TMEM50A TMEM52B TMEM54 TMEM74 TMEM9B TMOD3 TNC TNFAIP1 TNFAIP3 TNFRSF11A TNFRSF21 TNFRSF8 TNFSF15 TNFSF4 TNIP3 TNS1 TNS4 TNXB TOM1L2 TOX2 TP53INP2 TPD52L1 TPM1 TPPP TPRG1 TRABD2B TRAM1 TRAPPC5 TRIM16 TRIM2 TRIM22 TRIM29 TRIML2 TRIQK TRPA1 TRPS1 TSHZ2 TSPAN10 TTC7B TTC9 TUSC3 TXNIP TXNL4A UBASH3B UBE2E3 UBE2F UBE2G1 UBE2H UBE2R2 UBE2S UBTD1 UGCG UGT1A7 UHMK1 UNC13A UQCC3 UQCC5 UQCRQ USP12 UTRN VGLL3 VIP VPS35L VSIR VTN VWA5A WAS WASHC3 WDR5B WDR64 WFIKKN1 WIPF1 WNT16 WNT5A WNT7B WWC3 XAGE2 XDH XRN1 YBX3 YIPF1 YOD1 YPEL1 YPEL3 YPEL5 ZBED3 ZBTB20 ZBTB4 ZBTB41 ZBTB47 ZBTB7B ZC3H12C ZC3HAV1 ZCCHC8 ZDHHC1 ZDHHC2 ZDHHC24 ZDHHC4 ZEB2 ZFAND3 ZFP36L2 ZFP82 ZFYVE1 ZNF180 ZNF221 ZNF264 ZNF280B ZNF284 ZNF408 ZNF419 ZNF45 ZNF467 ZNF503 ZNF521 ZNF543 ZNF547 ZNF579 ZNF613 ZNF618 ZNF628 ZNF653 ZNF703 ZNF704 ZNF772 ZNF780B ZNF787 ZNF862 ZSWIM4 ZXDA ZXDB ZYX
